Gene lists read by software from the paper's tables and supplementary files (Rummagene). Names were converted to human gene symbols, whatever the organism studied; row order is not kept.

Genes (76): IL2 CCL28 LTA STAMBP CD274 CCL3 CCL4 ADA IL12B IL10RA TNFRSF9 CCL11 TSLP CX3CL1 OSM TNFSF14 ARTN HGF CCL2 IL5 CDCP1 CCL23 S100A12 NGF CD8A IL10 IFNG IL7 NTF3 IL10RB MMP10 AXIN1 IL18 SLAMF1 CD5 CST5 IL2RB DNER SULT1A1 LIF CXCL11 TNFSF12 LIFR FGF19 CCL25 IL17C CXCL9 GDNF IL4 CD244 CCL8 CCL7 KITLG IL17A CXCL6 CCL19 IL13 TNFRSF11B VEGFA CCL20 TNFSF11 NRTN SIRT2 CD6 CXCL1 CD40 CXCL8 CSF1 IL33 IL6 CXCL5 CXCL10 CCL13 IL20RA TNF TNFSF10
Column: mmc1.docx-0-
Caption: Supplementary material_V2

Genes (76): IL10RB TNFSF10 CD8A CCL3 CD5 NRTN CST5 CXCL8 CDCP1 CXCL1 CXCL5 TNFSF11 TNFSF14 CCL23 CCL19 STAMBP CCL25 IL33 TNFRSF11B SIRT2 CCL20 CCL11 IL10RA IL7 KITLG IL2 IL17A IL12B NGF CCL4 TNFRSF9 SLAMF1 IL6 ARTN CXCL11 CXCL9 TGFA LTA OSM CCL13 IFNG LIF GDNF IL13 CCL7 TNF CXCL6 CX3CL1 LIFR CCL28 IL20RA TSLP HGF IL2RB CCL2 AXIN1 S100A12 IL5 IL17C DNER IL10 NTF3 VEGFA CD40 ADA CD244 FGF19 TNFSF12 CCL8 CXCL10 CD6 MMP10 SULT1A1 CD274 IL4 CSF1
Column: mmc1.docx-1-Unnamed_0
Caption: Supplementary material_V2

Paper: PMC9803776
